Paper: PMC13509268
Source: Rummagene, which extracts columns of genes from supplementary tables. Genes are given as human symbols even where the study used another organism, and not in the table's order.

Column: v1.xml-Table_2-No; v1.xml-Table_4-Unnamed_0; v1.xml-Table_5-Unnamed_0; v1.xml-Table_6-Function
Genes (10): ATP5PF F10 F11 F12 F2 F3 F5 F7 F8 F9
